Paper: PMC13590092
Source: Rummagene, which extracts columns of genes from supplementary tables. Genes are given as human symbols even where the study used another organism, and not in the table's order.

Column: v1.xml-Table_5-Candidate_Nearst_gene
Genes (26): ADGRB3, CNTNAP2, GIP, HNF4G, IGF2BP1, IL1RAPL2, IRX2, KCNA1, LCORL, LDB2, MC2R, MRPL19, PDIA4, PPARGC1A, PROM1, QDPR, RCAN3, RRP9, SLC10A2, SLITRK2, SPRYD7, TAPT1, TNFSF13B, TRIM13, TRIM2, UGT1A1

Column: mmc3.xlsx-Supplementary_Table_2-Unnamed_8
Genes (49): ADGRA3, ADGRB3, CD38, CDK14, CNTNAP2, DHX15, DLEU7, EVA1A, FAM135B, GIP, HNF4G, IGF2BP1, IL1RAPL2, IMMP2L, IRX2, KCNA1, KCNIP4, LCORL, LDB2, LGI2, MC2R, MRPL19, NCAPG, NFAT5, PCDH7, PCDH9, PDIA4, PPARGC1A, PPFIA4, PROM1, QDPR, RAB3B, RCAN3, RDH14, RELT, RRP9, SLC10A2, SLIT2, SLITRK2, SLITRK6, SMIM20, SPRYD7, STAB2, STX16, TAPT1, TNFSF13B, TRIM13, TRIM2, UGT1A1

Column: mmc5.xlsx-Supplementary_Table_4-geneID
Genes (11): IGF2BP1, LCORL, LDB2, MRPL19, PDIA4, PPARGC1A, QDPR, RCAN3, TAPT1, TNFSF13B, UGT1A1
